Gene lists read by software from the paper's tables and supplementary files (Rummagene). Names were converted to human gene symbols, whatever the organism studied; row order is not kept.

Genes (12): AKT3, MOCS1, PTEN, GCNT1, SLC16A3, MYC, DHFR2, FUT1, PFKP, FUT4, DHFR, PKM
Column: 41598_2020_71324_MOESM1_ESM.docx-6-Genes; 41598_2020_71324_MOESM1_ESM.docx-6-Ensembl-ID
Caption: no larger difference observed for the AUCs among these methods, shown in Supplementary Table **S1**  Supplementary file1

Genes (77): MAPK1, FOS, CDKN1B, MAPK3, CREB3L1, MYC, YWHAZ, MAPK9, BAX, IL6, CCNA1, TBK1, CREB3L2, NFKB1, CCNE1, CASP3, AKT3, TLR4, MMP9, TGFB1, STAT3, EP300, CHUK, CDK6, SMAD3, AKT2, ATF2, DDB1, MAVS, PIK3R1, MAPK8, STAT4, HSPG2, CREB5, MAP2K4, ATF6B, TNF, CREB1, MYD88, FAS, TGFBR1, MAP3K1, PIK3CA, JAK1, KRAS, SMAD4, MAP2K2, CDK2, TP53, PRKCA, ELK1, IRF3, JUN, CDK4, ATF4, BCL2, CASP8, CCNA2, APAF1, TGFB3, RELA, PTEN, E2F3, NRAS, STAT1, CCNE2, CCND1, TGFB2, DDX3X, RB1, CDKN1A, AKT1, E2F2, YWHAB, CXCL8, NFATC3, DDB2
Column: 41598_2020_71324_MOESM1_ESM.docx-9-Gene_Name; 41598_2020_71324_MOESM1_ESM.docx-9-Gene_Ensembl_id
Caption: no larger difference observed for the AUCs among these methods, shown in Supplementary Table **S1**  Supplementary file1

Paper: PMC7467934
